Source: Rummagene, which extracts columns of genes from supplementary tables. Genes are given as human symbols even where the study used another organism, and not in the table's order.

Genes (21): ASXL1 CEBPA DNMT3A ETV6 EZH2 FLT3 IDH1 IDH2 JAK2 KIT NPM1 NRAS PHF6 RUNX1 SF3B1 SRSF2 TET2 TP53 TTN U2AF1 WT1
Column: 40164_2019_Article_158.nxml--Unnamed_0
Caption: AML patients had a significantly higher incidence of CEMPA (17.2% vs **5**)  Comparison of cytogenetic abnormalities between MDS and AML patientsGenes mutation total events (mean, %)TET2ASXL1CEBPAFLT3DNMT3ANRASNPM1RUNX1IDH1IDH2KITETV6TP53WT1U2AF1PHF6EZH2TTNSF3B1SRSF2JAK2DNA methylation (frequency, %)RNA spliceosome (frequency, %)Chromatin remodelling (frequency, %)Transcriptional deregulation (frequency, %)Activated signalling (frequency, %)

Paper: PMC6945703
